Paper: PMC7841079
Source: Rummagene, which extracts columns of genes from supplementary tables. Genes are given as human symbols even where the study used another organism, and not in the table's order.

Column: OR-25-1479.nxml--Gene_Name
Caption: advanced tumor tissues was higher than in nonmetastatic tissues and early tumor tissues, respectively (**Table 1**)  Identification of the Differentially Expressed Protein in Laryngeal CancerCancer versus AdjacentFGBPKMPSMB5FABP5S100A9ANXA2LGALS7VIMKRT1HSPB1GLRX3PRDX4
Genes (11): ANXA2, PSMB5, PRDX4, HSPB1, KRT1, LGALS7, FGB, VIM, GLRX3, FABP5, PKM
